Gene lists read by software from the paper's tables and supplementary files (Rummagene). Names were converted to human gene symbols, whatever the organism studied; row order is not kept.

Genes (8): KCNQ1 KCNH2 KCND3 CACNA1C KCNJ3 KCNA5 KCNJ2 KCNIP2
Column: 12872_2019_1210_MOESM1_ESM.docx-0-Gene
Caption: All echocardiographic examinations were performed using a portable Vivid I ultrasound system with a 3.**1**  Additional file 1. “Figure”: Word document with all figures in high quality. “Supplementary material”: Detailed description of how the echocardiographic ventricular variables were analysed, detailed description of tissue harvest, preparation of tissue post mortem and quantitative reverse transcription polymerase chain reaction (qPCR, Table S1). In addition, the results of ion channel expression (Fig. S1), and echocardiographic measurement (Table S2–4) are shown

Paper: PMC6805623
